Paper: PMC12771567 (part 2 of 2)
Gene lists read by software from the paper's tables and supplementary files (Rummagene). Names were converted to human gene symbols, whatever the organism studied; row order is not kept.

Column: pnas.2425774122.sd02.xlsx-Sheet_4_-_ADSL_Y466azF_UV__rep-Unnamed_20; pnas.2425774122.sd02.xlsx-Sheet_4_-_ADSL_Y466azF_UV__rep-Unnamed_20
Genes (1089): AARS1, AASDHPPT, ABCD3, ABCE1, ABCF1, ABCF2, ABI3, ACACA, ACACB, ACAT2, ACLY, ACO1, ACOT8, ACP1, ACTB, ACTR1A, ACTR2, ACTR3, ADAR, ADRM1, ADSL, ADSS1, ADSS2, AGK, AHCY, AHCYL1, AHSA1, AIFM1, AIMP1, AIMP2, AIP, AKAP8, AKAP8L, ALDH9A1, ALDOA, AMACR, ANKHD1, ANTXR2, ANXA11, ANXA2, AP2A1, AP2B1, AP3B1, AP3D1, APEX1, APIP, APRT, ARCN1, ARF4, ARFGAP1, ARFGAP3, ARGLU1, ARHGAP1, ARHGDIA, ARIH2, ARL6IP4, ARPC1A, ARPC1B, ARPC2, ARPC3, ARPC4, ARPC5, ARRB2, ASNS, ATAD3B, ATAD3C, ATIC, ATOX1, ATP1A1, ATP1B3, ATP2A2, ATP5F1A, ATP5F1B, ATP5F1C, ATP5MF, ATP6V1A, ATP6V1H, ATXN10, ATXN2L, AURKA, BCAP31, BCLAF1, BLVRA, BRAT1, BRD2, BRD3, BRD4, BRD9, BSG, BTBD8, BUB1B, BUB3, BUD13, BUD31, C17orf113, C1orf35, CACYBP, CAD, CALM1, CAND1, CAP1, CAPN1, CAPN2, CAPNS1, CAPZA1, CAPZA2, CARHSP1, CARM1, CBR1, CBS, CCDC124, CCDC22, CCDC59, CCDC8, CCNB1, CCT2, CCT3, CCT4, CCT5, CCT6A, CCT7, CCT8, CDC123, CDC37, CDC42, CDC42EP1, CDC5L, CDIPT, CDK1, CDK11A, CDK2, CDK4, CDKN2A, CFL1, CHCHD3, CHD1, CHERP, CHORDC1, CHTOP, CHURC1, CIAO1, CIAO2B, CIDEA, CKAP4, CKAP5, CKB, CLASP2, CLASRP, CLIC1, CLINT1, CLK1, CLK3, CLN6, CLNS1A, CLPB, CLTA, CLTB, CLTC, CMSS1, CNBP, CNN3, COA5, COA6, COLGALT2, COMT, COPA, COPB1, COPB2, COPG1, COPG2, COPS4, COPS5, COPS8, COX20, COX4I1, COX5B, COX7A2, COXFA4, CPNE1, CPNE3, CPSF7, CRIPT, CRKL, CSDE1, CSE1L, CSK, CSN1S1, CSNK1G3, CSRP2, CTBP2, CTH, CTNND1, CTPS1, CTTN, CUL4B, CWC25, CWF19L2, CYB5R3, CYFIP1, DARS1, DAZAP1, DBNL, DCAF7, DCTN1, DCTN2, DCTPP1, DDI2, DDX1, DDX17, DDX18, DDX21, DDX28, DDX39A, DDX3X, DDX41, DDX46, DDX5, DDX52, DDX56, DEK, DFFA, DHCR7, DHPS, DHX15, DHX36, DHX9, DIAPH3, DIRAS2, DIS3, DNAH17, DNAH6, DNAJA1, DNAJA2, DNAJA3, DNAJB1, DNAJB6, DNAJC10, DNAJC2, DNAJC7, DNAJC8, DNAJC9, DNM1L, DNM2, DPM1, DPYSL2, DRG1, DRG2, DSC2, DSP, DSTN, DUSP11, DUSP3, DUT, DYNC1H1, DYNC1LI1, DYNLRB2, EEF1A1, EEF1B2, EEF1D, EEF1E1, EEF1G, EEF2, EFTUD2, EGLN1, EHD4, EIF1AX, EIF2A, EIF2AK2, EIF2S1, EIF2S3, EIF3A, EIF3B, EIF3CL, EIF3D, EIF3E, EIF3F, EIF3G, EIF3H, EIF3I, EIF3L, EIF4A1, EIF4A3, EIF4B, EIF4E, EIF4G1, EIF4G2, EIF5, EIF5A, EIF5B, ELAC2, ELAVL1, ELP1, EMD, EMG1, ENO1, ENTREP1, ENY2, EPRS1, ERCC2, ERH, ERLIN1, ERP29, ESYT1, ETF1, EWSR1, EXD2, EXOC2, EXOC4, EXOSC2, EXOSC7, EXOSC9, EZR, FAF2, FAM110D, FAM133B, FAM32A, FAR1, FARSA, FARSB, FASN, FAU, FBF1, FBL, FEN1, FH, FHL1, FHL2, FHL3, FKBP3, FKBP4, FKBP5, FLNA, FRA10AC1, FRG1, FUBP1, FUBP3, FUS, FXR1, G3BP1, G3BP2, G6PD, GAL3ST4, GAPDH, GAPDHS, GAPVD1, GAR1, GART, GCFC2, GCN1, GEMIN5, GEMIN6, GFPT1, GLUD1, GMDS, GMPR2, GMPS, GNAS, GNB1L, GNB4, GNL3L, GNPDA1, GPATCH4, GPHN, GRHPR, GRK1, GSPT1, GSTM3, GTF2F1, GTF2F2, GTF2I, GTPBP1, H1-10, H1-3, H2AC20, H2AC25, H2AZ2, H2BC18, H2BC21, HAPLN3, HARS1, HAUS5, HAX1, HBS1L, HCFC1, HDAC1, HDGFL2, HDLBP, HEATR3, HECTD1, HINT1, HKDC1, HMGA2, HMGB1, HMGB2, HMGN2, HNRNPA0, HNRNPA1, HNRNPA2B1, HNRNPA3, HNRNPAB, HNRNPC, HNRNPD, HNRNPF, HNRNPH1, HNRNPK, HNRNPL, HNRNPM, HNRNPR, HNRNPU, HOXA5, HPRT1, HSD17B12, HSP90AA1, HSP90AB1, HSPA1B, HSPA4, HSPA4L, HSPA5, HSPA8, HSPB1, HSPBP1, HSPD1, HSPH1, HUWE1, IARS1, ICAM5, ICMT, IDH1, IDI1, IFT74, IGF2BP1, ILF2, ILK, IMMT, IMPA1, IMPDH2, IPO4, IPO5, IPO7, IPO9, IQGAP1, IQSEC2, IRF2BPL, IRS4, ISCU, ISOC1, ITIH3, JMJD6, JPT2, KARS1, KCTD12, KHDRBS1, KHSRP, KIF11, KIF5B, KLC1, KPNA2, KPNB1, KRT1, KRT10, KRT14, KRT2, KRT5, KRT9, KRTAP5-1, KTN1, LAGE3, LARS1, LAS1L, LASP1, LBR, LDHA, LDHB, LIMD1, LPCAT1, LRBA, LRRC40, LRRC47, LRRC59, LSM14A, LTV1, LUC7L, LUC7L2, LUC7L3, MAD2L1, MAGED1, MAIP1, MAP2K4, MAP3K1, MAP4, MAPRE1, MARCKS, MARCKSL1, MARS1, MAT2A, MATR3, MCCC1, MCCC2, MCM2, MCM3, MCM4, MCM5, MCM6, MCM7, MCMBP, MDK, METTL15, MFAP1, MMP15, MMS19, MPG, MRE11, MRPL4, MRPL50, MRTO4, MSH2, MSH3, MSH6, MSN, MT-CO2, MTHFD1, MTMR1, MTPN, MTR, MTREX, MYBBP1A, MYBL2, MYH10, MYH9, MYL12B, MYL6, MYO1B, MYO6, NAA15, NAA30, NACA, NAE1, NAF1, NAMPT, NAP1L1, NAP1L4, NASP, NCAPG, NCAPH, NDUFA11, NDUFA13, NDUFA5, NDUFA8, NDUFB4, NDUFS1, NDUFS7, NHP2, NKAP, NKAPD1, NOLC1, NOM1, NONO, NPM1, NSA2, NSF, NTHL1, NTPCR, NUBP2, NUCKS1, NUCLEOLIN, NUDC, NUDCD2, NUDT12, NUDT16L1, NUDT5, NUP205, NUP93, OLA1, OXA1L, P4HA1, PABPC1, PABPC4, PAICS, PAK3, PAPSS1, PARK7, PARP1, PAXBP1, PBDC1, PBK, PC, PCBP1, PCBP2, PCDHAC2, PCMT1, PCNA, PDCD5, PDCD6IP, PDE3A, PDIA3, PDIA6, PDK3, PDLIM1, PDLIM5, PDLIM7, PEF1, PELO, PFAS, PFDN1, PFDN2, PFDN6, PFKP, PFN1, PGAM1, PGAM5, PGD, PGM1, PGM2L1, PHB1, PHB2, PHF6, PHGDH, PHKA1, PHLDB1, PIK3R4, PIN4, PKM, PLIN3, PLPBP, PLS3, PML, PNISR, PNN, POLDIP3, POLR1C, POLR1F, POLR2B, POLR2C, POLR2H, POLR2K, POLR2L, POLR3B, PPA1, PPFIBP2, PPIA, PPIB, PPID, PPIG, PPIL4, PPIP5K1, PPM1B, PPM1G, PPME1, PPP1CA, PPP2CA, PPP2R1A, PPP2R2A, PPP4C, PPP5C, PPP6C, PPP6R3, PRAME, PRDM1, PRDX1, PRDX2, PRDX3, PRDX5, PRDX6, PRIMPOL, PRKAG1, PRKDC, PRMT1, PRMT3, PRP4K, PRPF19, PRPF38A, PRPF38B, PRPF40A, PRPF8, PRPS2, PSIP1, PSMA1, PSMA3, PSMA4, PSMA5, PSMA6, PSMA7, PSMB2, PSMB3, PSMB6, PSMC1, PSMC2, PSMC3, PSMC4, PSMC5, PSMC6, PSMD1, PSMD11, PSMD12, PSMD14, PSMD2, PSMD3, PSMD4, PSMD7, PSMD9, PSME1, PSME2, PSME3, PSPC1, PTBP1, PTGES3, PTPN1, PTPRD, PUF60, PWP2, PYGB, PYGL, RAB10, RAB11A, RAB14, RAB3GAP1, RAB5C, RAB7A, RAB8A, RACK1, RAF1, RAN, RANBP1, RANGAP1, RAP1GDS1, RARS1, RARS2, RAVER1, RBBP6, RBBP7, RBFOX2, RBM14, RBM17, RBM25, RBM39, RBMX2, RCC2, RCN2, RECQL4, REPIN1, RFC2, RFC3, RFC4, RFC5, RFX1, RHOT2, RIMOC1, RNF14, RNF220, RNH1, RNPS1, RP9, RPA1, RPA3, RPL10, RPL11, RPL12, RPL13, RPL13A, RPL14, RPL15, RPL17, RPL18, RPL18A, RPL19, RPL21, RPL22, RPL22L1, RPL23, RPL23A, RPL24, RPL26, RPL27, RPL27A, RPL28, RPL29, RPL3, RPL30, RPL31, RPL32, RPL34, RPL35, RPL35A, RPL36AL, RPL37A, RPL38, RPL39, RPL4, RPL5, RPL6, RPL7, RPL7A, RPL7L1, RPL8, RPLP0, RPLP1, RPLP2, RPN1, RPN2, RPS10, RPS11, RPS12, RPS13, RPS14, RPS15A, RPS16, RPS17, RPS18, RPS19, RPS19BP1, RPS2, RPS20, RPS23, RPS24, RPS25, RPS26, RPS27, RPS27L, RPS28, RPS29, RPS3, RPS3A, RPS4X, RPS5, RPS6, RPS7, RPS8, RPS9, RPSA, RPUSD3, RRBP1, RRM2, RRP12, RRP1B, RSL1D1, RSRC1, RSRC2, RTCB, RTF1, RTRAF, RUVBL1, RUVBL2, S100A11, SAMHD1, SAR1A, SARS1, SCFD1, SCLT1, SCO2, SDHA, SDHB, SEC22B, SEC23A, SEC24C, SEC31A, SEC61A1, SEPTIN14, SERBP1, SERPINH1, SET, SF1, SF3B2, SF3B3, SFPQ, SFXN1, SFXN4, SGPP1, SGTA, SH2B2, SH2D3C, SH3GL1, SKIC2, SKIC3, SKP1, SLC16A1, SLC1A3, SLC1A5, SLC25A1, SLC25A10, SLC25A11, SLC25A12, SLC25A13, SLC25A19, SLC25A22, SLC25A3, SLC25A4, SLC25A5, SLC25A6, SLC2A1, SLC7A5, SLIT2, SLK, SMARCA5, SMC1A, SMC2, SMC4, SMTN, SND1, SNRNP200, SNRNP27, SNRNP70, SNRPB, SNRPD1, SNRPD2, SNRPD3, SNRPF, SNU13, SNX2, SNX27, SNX30, SNX6, SPNS1, SPTLC1, SREK1, SREK1IP1, SRM, SRP68, SRP72, SRPRA, SRPRB, SRRM1, SRRM2, SRSF1, SRSF10, SRSF11, SRSF2, SRSF3, SRSF4, SRSF5, SRSF6, SRSF7, SRSF8, SSBP1, SSR1, SSR3, SSR4, SSRP1, ST13, STIP1, STK26, STMN1, STRAP, STT3A, STUB1, SUB1, SUGT1, SUMO3, SUPT16H, SWAP70, SYAP1, TAF2, TAGLN2, TALDO1, TARBP1, TARDBP, TBC1D15, TBC1D4, TBCA, TBR1, TCOF1, TCP1, TECR, TELO2, TES, TEX38, TFAM, TFIP11, THOC3, THRAP3, THUMPD3, TIGAR, TIMM13, TIMM50, TIPRL, TLN1, TMA16, TMA7, TMCO1, TMED10, TMED5, TMED7, TMEM263, TMEM33, TMPO, TNPO1, TOMM34, TOMM40, TPI1, TPM3, TRAF3IP2, TRIM28, TRIM77, TRIP13, TRIP6, TRMT112, TRMT1L, TSLIG3B, TTC27, TTC28, TTC7B, TUBA1A, TUBA1C, TUBA4A, TUBB, TUBB2A, TUBB2B, TUBB4A, TUBB4B, TUBB6, TUBG1, TUBGCP2, TXN, TYMS, U2AF1, U2AF2, U2SURP, UBA1, UBA2, UBA3, UBAP2L, UBE2M, UBE2NL, UBE2O, UBL5, UBR4, UBTF, UBXN1, UCHL1, UCK2, UFM1, UGDH, UMPS, UNC45A, UPF1, UPF3B, UQCC3, UQCRC2, USO1, USP15, USP24, USP43, USP47, USP5, USP9X, VARS1, VBP1, VCL, VCP, VDAC1, VDAC2, VIM, VPS13D, VPS18, VPS26B, VPS35, VPS45, VPS4B, VSNL1, WARS1, WDR44, WDR6, WDR77, WRNIP1, XPO1, XPO5, XPOT, XRCC5, XRCC6, YARS1, YBX1, YBX3, YME1L1, YTHDC2, YTHDF2, YWHAB, YWHAE, YWHAH, YWHAQ, YWHAZ, ZC3H15, ZC3HAV1, ZC3HAV1L, ZC4H2, ZCCHC17, ZNF445, ZNF512, ZPR1, ZRANB2, ZYX

Column: pnas.2425774122.sd02.xlsx-Sheet_5_-_ADSL_Y466azF_statisti-Unnamed_1; pnas.2425774122.sd02.xlsx-Sheet_5_-_ADSL_Y466azF_statisti-Unnamed_1
Genes (1681): AAMDC, AAR2, AARS1, AASDHPPT, ABCB9, ABCD3, ABCE1, ABCF1, ABCF2, ABI1, ABI3, ABT1, ACACA, ACACB, ACAT1, ACAT2, ACBD5, ACLY, ACO1, ACOT7, ACOT8, ACP1, ACTA1, ACTB, ACTG2, ACTL6A, ACTR1A, ACTR2, ACTR3, ADAR, ADGRF4, ADRM1, ADSL, ADSS1, ADSS2, AGAP2, AGK, AHCY, AHCYL1, AHSA1, AIFM1, AIMP1, AIMP2, AIP, AK2, AK6, AKAP12, AKAP17A, AKAP8, AKAP8L, ALDH18A1, ALDH7A1, ALDH9A1, ALDOA, ALDOC, ALG1, AMACR, AMER3, AMFR, AMMECR1, AMOT, ANKHD1, ANKRD11, ANKRD50, ANKS4B, ANTXR2, ANXA11, ANXA2, AP1B1, AP2A1, AP2B1, AP3B1, AP3D1, APEX1, API5, APIP, APOBEC3C, APRT, ARCN1, ARF3, ARF4, ARF5, ARFGAP1, ARFGAP2, ARFGAP3, ARGLU1, ARHGAP1, ARHGDIA, ARHGEF2, ARHGEF39, ARHGEF40, ARID3A, ARIH1, ARIH2, ARL6IP4, ARMC6, ARPC1A, ARPC1B, ARPC2, ARPC3, ARPC4, ARPC5, ARPIN, ARRB2, ASNS, ASXL2, ATAD3A, ATAD3B, ATAD3C, ATG3, ATG4B, ATIC, ATOX1, ATP1A1, ATP1A2, ATP1B3, ATP2A2, ATP5F1A, ATP5F1B, ATP5F1C, ATP5IF1, ATP5ME, ATP5MF, ATP5MG, ATP5MK, ATP5PO, ATP6V1A, ATP6V1B2, ATP6V1H, ATXN10, ATXN2L, AUP1, AURKA, AURKB, B3GAT3, BABAM1, BAG5, BBS12, BCAP31, BCAS2, BCLAF1, BLVRA, BOLA1, BOLA2, BRAT1, BRD2, BRD3, BRD4, BRD9, BSG, BTBD8, BUB1B, BUB3, BUD13, BUD31, BYSL, C17orf113, C19orf53, C1orf174, C1orf35, C8orf33, C8orf82, CACTIN, CACYBP, CAD, CALM1, CALU, CAND1, CANX, CAP1, CAPN1, CAPN2, CAPNS1, CAPZA1, CAPZA2, CAPZB, CARHSP1, CARM1, CBR1, CBS, CBX5, CBX6, CCDC124, CCDC137, CCDC186, CCDC22, CCDC59, CCDC6, CCDC8, CCNB1, CCT2, CCT3, CCT4, CCT5, CCT6A, CCT7, CCT8, CDC123, CDC37, CDC42, CDC42EP1, CDC45, CDC5L, CDIPT, CDK1, CDK11A, CDK2, CDK4, CDK5, CDKN2A, CDKN2C, CEP164, CEP170, CEP78, CERS2, CFAP20, CFAP73, CFAP97, CFL1, CFL2, CGGBP1, CHCHD3, CHD1, CHD4, CHEK1, CHERP, CHMP1A, CHORDC1, CHTOP, CHURC1, CIAO1, CIAO2B, CIAPIN1, CIDEA, CIP2A, CKAP2, CKAP4, CKAP5, CKB, CLASP2, CLASRP, CLIC1, CLINT1, CLK1, CLK2, CLK3, CLN6, CLNS1A, CLPB, CLTA, CLTB, CLTC, CMAS, CMC1, CMC4, CMSS1, CMTM3, CNBP, CNIH4, CNN2, CNN3, CNOT4, CNTN5, COA5, COA6, COASY, COIL, COLGALT2, COMMD1, COMT, COPA, COPB1, COPB2, COPG1, COPG2, COPS3, COPS4, COPS5, COPS8, COPZ1, COX20, COX4I1, COX5A, COX5B, COX6B1, COXFA4, CPNE1, CPNE3, CPSF2, CPSF7, CRABP2, CRIPT, CRKL, CS, CSDE1, CSE1L, CSK, CSNK1E, CSNK1G3, CSRP2, CTBP2, CTH, CTNND1, CTPS1, CTPS2, CTSA, CTSB, CTSL, CTTN, CUL4B, CWC15, CWC22, CWC25, CWF19L2, CYB5R3, CYC1, CYFIP1, CYRIA, DAGLA, DARS1, DARS2, DAZAP1, DBF4, DBNL, DCAF7, DCD, DCHS1, DCTN1, DCTN2, DCTPP1, DCUN1D5, DDI2, DDX1, DDX17, DDX18, DDX19B, DDX21, DDX28, DDX39A, DDX3X, DDX41, DDX46, DDX47, DDX5, DDX56, DECR2, DEK, DENND2D, DENR, DESI2, DFFA, DHCR24, DHCR7, DHPS, DHRS7B, DHX15, DHX35, DHX36, DHX9, DIAPH3, DIRAS2, DIS3, DKC1, DLD, DNAH17, DNAH6, DNAJA1, DNAJA2, DNAJA3, DNAJB1, DNAJB11, DNAJB6, DNAJC10, DNAJC2, DNAJC25, DNAJC7, DNAJC8, DNAJC9, DNM1, DNM1L, DNM2, DOCK10, DPF2, DPM1, DPP8, DPYSL2, DR1, DRC11L, DRG1, DRG2, DSC2, DSP, DSTN, DTWD2, DTYMK, DUSP11, DUSP3, DUT, DYNC1H1, DYNC1I2, DYNC1LI1, DYNC2H1, DYNLL1, DYNLL2, DYNLRB1, DYNLRB2, ECHS1, ECI2, ECPAS, EDF1, EEF1A1, EEF1B2, EEF1D, EEF1E1, EEF1G, EEF2, EFCAB6, EFTUD2, EGLN1, EHBP1, EHD1, EHD4, EIF1, EIF1AX, EIF2A, EIF2AK2, EIF2B1, EIF2B3, EIF2S1, EIF2S2, EIF2S3, EIF3A, EIF3B, EIF3CL, EIF3D, EIF3E, EIF3F, EIF3G, EIF3H, EIF3I, EIF3L, EIF3M, EIF4A1, EIF4A3, EIF4B, EIF4E, EIF4EBP1, EIF4G1, EIF4G2, EIF4H, EIF5, EIF5A, EIF5AL1, EIF5B, ELAC2, ELAVL1, ELOC, ELOVL5, ELP1, EMD, EMG1, EMILIN2, EML4, ENO1, ENO2, ENTREP1, ENY2, EPB41L4B, EPRS1, ERAL1, ERCC2, ERH, ERLIN1, ERLIN2, ERO1A, ERP29, ESF1, ESYT1, ESYT2, ETF1, EWSR1, EXD2, EXOC2, EXOC4, EXOSC2, EXOSC3, EXOSC4, EXOSC6, EXOSC7, EXOSC9, EZR, FAF2, FAHD1, FAM110D, FAM120B, FAM133B, FAM168B, FAM32A, FAM50A, FANCI, FAR1, FARSA, FARSB, FASN, FASTKD1, FASTKD5, FAU, FBF1, FBL, FDPS, FEN1, FH, FHL1, FHL2, FHL3, FIBP, FKBP1A, FKBP2, FKBP3, FKBP4, FKBP5, FKBP8, FLNA, FLNB, FLYWCH2, FN3KRP, FNBP1L, FRA10AC1, FRG1, FTSJ3, FUBP1, FUBP3, FUS, FXR1, G3BP1, G3BP2, G6PD, GAL3ST4, GANAB, GAPDH, GAPDHS, GAPVD1, GAR1, GART, GATA6, GBP6, GCC1, GCFC2, GCLM, GCN1, GEMIN5, GEMIN6, GFPT1, GLB1, GLO1, GLUD1, GMDS, GMPPA, GMPR2, GMPS, GNB1L, GNB4, GNG10, GNL3, GNL3L, GNPDA1, GOLGA6B, GPALPP1, GPAT4, GPATCH1, GPHN, GPN1, GRB2, GRHPR, GRK1, GSPT1, GSTM3, GTF2F1, GTF2F2, GTF2I, GTF3C5, GTPBP1, GTSF1, H1-0, H1-10, H1-3, H2AC20, H2AC25, H2AZ2, H2BC18, H2BC21, H3-3A, H4C1, HADHA, HADHB, HAPLN3, HAT1, HAUS5, HAX1, HBS1L, HCFC1, HDAC1, HDGF, HDGFL2, HDLBP, HEATR3, HECTD1, HEY2, HIGD1A, HINT1, HKDC1, HLA-B, HLA-C, HLTF, HMCES, HMGA1, HMGA2, HMGB1, HMGB2, HMGB3, HMGN1, HMGN2, HNRNPA0, HNRNPA1, HNRNPA2B1, HNRNPA3, HNRNPAB, HNRNPC, HNRNPD, HNRNPF, HNRNPH1, HNRNPH2, HNRNPK, HNRNPL, HNRNPM, HNRNPR, HNRNPU, HNRNPUL1, HOXA5, HOXB6, HOXB9, HPRT1, HPS6, HSD17B10, HSD17B11, HSD17B12, HSP90AA1, HSP90AB1, HSPA1B, HSPA2, HSPA4, HSPA4L, HSPA5, HSPA8, HSPB1, HSPBP1, HSPD1, HSPH1, HUWE1, IARS1, IBA57, ICAM5, ICMT, IDE, IDH1, IDH3B, IDI1, IFT46, IFT56, IFT74, IFT81, IGBP1, IGF2BP1, ILF2, ILK, ILKAP, IMMT, IMPA1, IMPDH2, INPP5K, IPO4, IPO5, IPO7, IPO9, IQGAP1, IQSEC1, IQSEC2, IRAK1, IRF2BP2, IRF2BPL, IRS1, IRS4, ISCU, ISOC1, ISYNA1, ITIH3, JMJD6, JPT2, KARS1, KATNA1, KCTD12, KHDRBS1, KHSRP, KIF11, KIF22, KIF4B, KIF5B, KIFC1, KIZ, KLC1, KLHDC10, KLHDC4, KMT5B, KPNA2, KPNB1, KRT1, KRT10, KRT14, KRT5, KRTAP5-1, KTN1, LACTB, LAGE3, LAMA2, LARP4B, LARS1, LAS1L, LASP1, LBR, LCP1, LDHA, LDHB, LETM2, LIMD1, LINGO4, LMAN1, LMNB1, LMTK3, LPCAT1, LRBA, LRRC40, LRRC47, LRRC59, LRRFIP1, LSM14A, LTV1, LUC7L, LUC7L2, LUC7L3, MACROD1, MAD2L1, MAGED1, MAGED2, MAGI3, MAIP1, MAP2K2, MAP2K4, MAP3K1, MAP3K7, MAP3K9, MAP4, MAP7D1, MAP7D2, MAP7D3, MAPRE1, MARCKS, MARCKSL1, MARS1, MAT2A, MATR3, MAX, MAZ, MBOAT7, MCCC1, MCCC2, MCM2, MCM3, MCM4, MCM5, MCM6, MCM7, MCMBP, MDH1, MDK, MED12, MED19, METAP1, METTL13, METTL15, MFAP1, MGARP, MID1, MIDEAS, MIF, MLLT11, MMGT1, MMP15, MMS19, MNMIP1, MORC1, MPG, MPI, MRE11, MRPL12, MRPL14, MRPL22, MRPL23, MRPL3, MRPL4, MRPL41, MRPL46, MRPL48, MRPL50, MRPS14, MRPS21, MRPS34, MRTO4, MSH2, MSH3, MSH6, MSLN, MSN, MSRB2, MSRB3, MT-CO2, MTCH1, MTHFD1, MTHFD1L, MTHFD2, MTMR1, MTPN, MTR, MTREX, MVD, MYBBP1A, MYBL2, MYCBP, MYH10, MYH15, MYH9, MYL12B, MYL6, MYL9, MYO1B, MYO6, NAA15, NAA30, NAA40, NAA50, NAE1, NAF1, NAMPT, NANS, NAP1L1, NAP1L4, NARS1, NASP, NBDY, NBR1, NCAPD2, NCAPG, NCAPG2, NCAPH, NCAPH2, NCBP1, NCKAP1, NDUFA11, NDUFA13, NDUFA5, NDUFA6, NDUFA8, NDUFB11, NDUFB4, NDUFS1, NDUFS3, NDUFS5, NDUFS7, NDUFS8, NEMP1, NFS1, NHERF1, NHLRC2, NHP2, NIFK, NIPBL, NIPSNAP2, NKAP, NKAPD1, NKTR, NLRP5, NME1, NME4, NOL7, NOLC1, NOM1, NONO, NOP56, NOP58, NOSIP, NPM1, NR1I3, NR2F2, NRDE2, NRGN, NSA2, NSF, NSUN2, NSUN5, NT5DC2, NTHL1, NTPCR, NUBP2, NUBPL, NUCKS1, NUCLEOLIN, NUDC, NUDCD2, NUDT10, NUDT12, NUDT16L1, NUDT21, NUDT5, NUP107, NUP155, NUP188, NUP205, NUP93, NUSAP1, NXF1, OLA1, ORMDL1, OSGEP, OSTC, OXA1L, P4HA1, PA2G4, PABPC1, PABPC4, PAICS, PAK3, PALS2, PAPSS1, PARK7, PARL, PARP1, PAXBP1, PBDC1, PBK, PC, PCBP1, PCBP2, PCDHAC2, PCMT1, PCMTD1, PCMTD2, PCNA, PDAP1, PDCD5, PDCD6, PDCD6IP, PDE1B, PDE3A, PDIA3, PDIA6, PDK3, PDLIM1, PDLIM3, PDLIM5, PDLIM7, PEF1, PELO, PFAS, PFDN1, PFDN2, PFDN4, PFDN5, PFDN6, PFKM, PFKP, PFN1, PFN2, PGAM1, PGAM5, PGD, PGM1, PGM2L1, PGM3, PGP, PGRMC1, PHB1, PHB2, PHF6, PHGDH, PHKA1, PHLDB1, PIEZO2, PIK3R4, PIK3R6, PIN1, PIN4, PINX1, PITX2, PKM, PKP2, PLCB3, PLCG1, PLD3, PLG, PLIN3, PLK1, PLPBP, PLS3, PMFBP1, PML, PMS1, PMVK, PNISR, PNN, POLD1, POLDIP3, POLR1C, POLR1F, POLR2B, POLR2C, POLR2H, POLR2K, POLR2L, POLR3B, POLRMT, POM121C, PPA1, PPAT, PPFIBP2, PPIB, PPID, PPIG, PPIL4, PPIP5K1, PPM1B, PPM1G, PPME1, PPP1CA, PPP1R14B, PPP2CA, PPP2R1A, PPP2R2A, PPP4C, PPP5C, PPP6C, PPP6R3, PPT1, PRAME, PRC1, PRDM1, PRDX2, PRDX3, PRDX5, PRDX6, PREB, PRH1, PRIMPOL, PRKAA1, PRKAG1, PRKAR1A, PRKAR2A, PRKDC, PRKG2, PRKRIP1, PRMT1, PRMT3, PROS1, PRP4K, PRPF19, PRPF3, PRPF38A, PRPF38B, PRPF40A, PRPF8, PRPS1L1, PRPS2, PRRC2C, PSAT1, PSIP1, PSMA1, PSMA2, PSMA3, PSMA4, PSMA5, PSMA6, PSMA7, PSMB2, PSMB3, PSMB5, PSMB6, PSMB7, PSMC1, PSMC2, PSMC3, PSMC4, PSMC5, PSMC6, PSMD1, PSMD11, PSMD12, PSMD14, PSMD2, PSMD3, PSMD4, PSMD7, PSMD8, PSMD9, PSME1, PSME2, PSME3, PSPC1, PSPH, PTBP1, PTGES3, PTPN1, PTPN11, PTPRD, PTPRK, PTRH1, PUS1, PWP2, PXN, PYGB, PYGL, QKI, RAB10, RAB11A, RAB14, RAB18, RAB1A, RAB1B, RAB2A, RAB3GAP1, RAB3GAP2, RAB5C, RAB7A, RAB8A, RABL3, RABL6, RACK1, RADX, RAF1, RAG1, RAN, RANBP1, RANGAP1, RAP1GDS1, RARS1, RARS2, RAVER1, RBBP6, RBBP7, RBBP8, RBFOX2, RBM14, RBM15, RBM17, RBM22, RBM25, RBM39, RBM8A, RBMX2, RBP3, RCC2, RCN1, RCN2, RDX, RECQL, RECQL4, REPIN1, RFC2, RFC3, RFC4, RFC5, RFPL4AL1, RFX1, RGS10, RHO, RHOC, RHOT2, RIMOC1, RIOK1, RNF14, RNF20, RNF220, RNH1, RNMT, RNPS1, RO60, RP9, RPA1, RPA3, RPAP2, RPL10, RPL10A, RPL10L, RPL11, RPL12, RPL13, RPL13A, RPL14, RPL15, RPL17, RPL18, RPL18A, RPL19, RPL21, RPL22, RPL22L1, RPL23, RPL23A, RPL24, RPL26, RPL27, RPL27A, RPL28, RPL29, RPL3, RPL30, RPL31, RPL32, RPL34, RPL35, RPL35A, RPL36, RPL36A, RPL36AL, RPL37A, RPL38, RPL39, RPL4, RPL5, RPL6, RPL7, RPL7A, RPL7L1, RPL8, RPL9, RPLP0, RPLP1, RPLP2, RPN1, RPN2, RPRD1B, RPS10, RPS11, RPS12, RPS13, RPS14, RPS15, RPS15A, RPS16, RPS17, RPS18, RPS19, RPS19BP1, RPS2, RPS20, RPS21, RPS23, RPS24, RPS25, RPS26, RPS27, RPS27L, RPS28, RPS29, RPS3, RPS3A, RPS4X, RPS5, RPS6, RPS6KA3, RPS7, RPS8, RPS9, RPSA, RPUSD3, RRBP1, RRM1, RRM2, RRP12, RRP1B, RSL1D1, RSRC1, RSRC2, RTCA, RTCB, RTF1, RTRAF, RUVBL1, RUVBL2, S100A11, SAE1, SAMHD1, SAP18, SAP30BP, SAR1A, SARNP, SARS1, SASH1, SBDS, SBK2, SCAMP3, SCD, SCD5, SCFD1, SCLT1, SCO2, SCP2, SCUBE2, SCYL1, SDHA, SDHB, SEC16A, SEC22B, SEC23A, SEC24C, SEC31A, SEC61A1, SEC61B, SEC61G, SEPTIN14, SEPTIN2, SEPTIN7, SERBP1, SERF2, SERPINH1, SET, SETD3, SF1, SF3B1, SF3B2, SF3B3, SF3B6, SFPQ, SFSWAP, SFXN1, SFXN2, SFXN4, SGPP1, SGTA, SH2B2, SH2D3C, SH3GL1, SHTN1, SKIC2, SKIC3, SKIC8, SKP1, SLC16A1, SLC1A3, SLC1A5, SLC22A25, SLC25A1, SLC25A10, SLC25A11, SLC25A12, SLC25A13, SLC25A15, SLC25A19, SLC25A21, SLC25A22, SLC25A25, SLC25A3, SLC25A36, SLC25A4, SLC25A5, SLC25A6, SLC2A1, SLC35F6, SLC39A7, SLC3A2, SLC7A11, SLC7A5, SLIT2, SLK, SMAP1, SMARCA4, SMARCA5, SMC1A, SMC1B, SMC2, SMC3, SMC4, SMNDC1, SMTN, SND1, SNRNP200, SNRNP27, SNRNP70, SNRPB, SNRPD1, SNRPD2, SNRPF, SNRPG, SNU13, SNW1, SNX1, SNX2, SNX27, SNX30, SNX6, SPACA4, SPART, SPNS1, SPOUT1, SPTBN1, SPTLC1, SPTLC2, SQSTM1, SREK1, SREK1IP1, SRI, SRM, SRP14, SRP68, SRP72, SRP9, SRPRA, SRPRB, SRRM1, SRRM2, SRRT, SRSF1, SRSF10, SRSF11, SRSF12, SRSF2, SRSF3, SRSF4, SRSF5, SRSF6, SRSF7, SRSF8, SSB, SSBP1, SSR1, SSR3, SSR4, SSRP1, ST13, STEEP1, STIP1, STK25, STK26, STK31, STMN1, STOML2, STRAP, STT3A, STUB1, STX17, SUB1, SUGT1, SUMO3, SUPT16H, SURF6, SWAP70, SYAP1, SYNCRIP, TAF15, TAF2, TAF6L, TAF8, TAGLN2, TALDO1, TARBP1, TARDBP, TARS1, TARS2, TBC1D13, TBC1D15, TBC1D4, TBCA, TBCE, TBL2, TBR1, TCEA1, TCEA2, TCEAL4, TCEANC2, TCOF1, TCP1, TECR, TELO2, TES, TEX38, TFAM, TFAP2D, TFIP11, THEM6, THOC1, THOC3, THRAP3, THUMPD3, TIGAR, TIMM13, TIMM21, TIMM23, TIMM50, TIMMDC1, TIPRL, TLCD3A, TLE3, TLN1, TMA16, TMA7, TMCO1, TMCO6, TMED10, TMED2, TMED4, TMED5, TMED7, TMED9, TMEM109, TMEM126A, TMEM165, TMEM263, TMEM33, TMPO, TNPO1, TOMM22, TOMM34, TOMM40, TOMM70, TP53, TPI1, TPM3, TPM4, TPT1, TRA2A, TRA2B, TRABD, TRAF3IP2, TRAFD1, TRAP1, TRIM28, TRIM77, TRIP12, TRIP13, TRIP6, TRMT10A, TRMT112, TRMT1L, TRMT2A, TSC2, TSLIG3B, TTC1, TTC21B, TTC27, TTC28, TTC3, TTC7B, TTLL12, TUBA1A, TUBA1C, TUBA4A, TUBB, TUBB2A, TUBB2B, TUBB4A, TUBB4B, TUBB6, TUBG1, TUBGCP2, TUFM, TULP3, TXNDC12, TYMS, U2AF1, U2AF2, U2SURP, UBA1, UBA2, UBA3, UBA6, UBAC2, UBAP2L, UBE2M, UBE2N, UBE2O, UBL5, UBR4, UBTF, UBXN1, UCHL1, UCK2, UFM1, UGDH, UMPS, UNC45A, UPF1, UPF3B, UQCC3, UQCRC2, UQCRH, USO1, USP1, USP15, USP24, USP42, USP43, USP47, USP5, USP9X, UTP25, VARS1, VBP1, VCL, VCP, VDAC1, VDAC2, VDAC3, VIM, VPS13D, VPS18, VPS26B, VPS33B, VPS35, VPS45, VPS4B, VSNL1, VTA1, WARS1, WDR44, WDR6, WDR77, WRNIP1, XIRP2, XPO1, XPO5, XPOT, XRCC5, XRCC6, XRN2, YARS1, YBX1, YBX3, YEATS4, YIPF5, YME1L1, YRDC, YTHDC2, YTHDF2, YTHDF3, YWHAB, YWHAE, YWHAH, YWHAQ, YWHAZ, ZBTB25, ZC3H11A, ZC3H15, ZC3H18, ZC3HAV1, ZC3HAV1L, ZC4H2, ZCCHC10, ZCCHC17, ZNF207, ZNF281, ZNF430, ZNF445, ZNF512, ZNF581, ZNF664, ZNF696, ZNF768, ZNF770, ZNRD2, ZPR1, ZRANB2, ZSCAN26, ZSWIM2, ZYX
